Gene lists read by software from the paper's tables and supplementary files (Rummagene). Names were converted to human gene symbols, whatever the organism studied; row order is not kept.

Genes (9): EXOSC9 EXOSC6 EXOSC2 NT5C3A EXOSC10 EXOSC1 MRPL28 TPPP3 PRDX6
Column: 42003_2021_1796_MOESM5_ESM.xlsx-Dynamic-change-anal-cluster-day-patient_days
Caption: Supplementary Data 4

Paper: PMC7893062
